Paper: PMC10267156
Source: Rummagene, which extracts columns of genes from supplementary tables. Genes are given as human symbols even where the study used another organism, and not in the table's order.

Column: 41598_2023_Article_35499.pdf-0-Gene
Genes (6): IRF2 IRF1 GAPDH NLRP3 GSDMD HOXA13
